Paper: PMC4239170
Gene lists read by software from the paper's tables and supplementary files (Rummagene). Names were converted to human gene symbols, whatever the organism studied; row order is not kept.

Column: v1.xml-Table_2-Unnamed_0
Genes (7): CCL2, CCL5, CSF2, IL17A, IL2, IL3, IL6
